Gene lists read by software from the paper's tables and supplementary files (Rummagene). Names were converted to human gene symbols, whatever the organism studied; row order is not kept.

Genes (139): ACACA ADSS2 AFG2A AGAP1 AK2 AKAP1 AKIRIN2 ANAPC1 ANAPC11 ANAPC16 ANAPC2 ANAPC4 ARF1 ATP1A1 ATP1B1 BCAT2 BECN1 BORCS5 BTF3 CAB39 CDC16 CDC23 CDC25A CDC26 CDC27 CDC42 CKAP5 CKS1B CLASP1 CNOT2 CNOT3 CORO7 CSNK1G2 CSNK2A1 DBT DDIAS DHPS DHX37 DLST DNAJC13 EIF1AY EIF2S2 EIF3B EIF3E EIF3F EIF3H EIF5 EIF6 EPS8 ETNPPL FAH FKBP4 FRS2 GFPT1 GLUL GNAS GNB1 GNG13 H2BC18 HARS1 HGH1 HSP90AB1 HSPA8 IGBP1 IPO5 KIF4A KPNA4 KRAS LIAS LRRFIP2 MAPK1 MCCC2 MORF4L1 MRPL42 MSN MYH9 MYL6 NAA10 NAA35 NACA NMD3 NMT2 NUP133 NUP160 NUP85 OGDHL PARD3 PARD6G PFDN1 PFDN2 PFDN5 PFDN6 PLAAT2 PLK1 PPP1CB PPP1CC PPP1R12A PPP1R16A PPP4C PRKCI PRPS2 PTCD3 PTPN23 PUM2 QKI RAB7A RACK1 RARS1 RIC8A RIOK1 ROCK2 SACM1L SAMHD1 SBNO1 SEC23A SEPTIN7 SLC20A2 SLC25A12 SMPD4 SPOP SRPRA SUN1 SURF4 TACC1 TIMM23 TRPA1 TUBB4B TUBG1 TUFM UBE2L3 UCKL1 UNC45B VARS1 VBP1 VCP WIPF3 YWHAZ ZNF142 ZNF622
Column: NIHMS50379-supplement-table3.xls-179_suppressors_in_network-human_homolog
Caption: mutants independently of their biological function (see Methods and Supplementary Fig. S1, Table S2, **S3**)

Paper: PMC3836181
